Paper: PMC11236729
Source: Rummagene, which extracts columns of genes from supplementary tables. Genes are given as human symbols even where the study used another organism, and not in the table's order.

Column: fimmu-15-1367432.nxml-Table_2-Gene_Symbol
Genes (6): SOD1, GAPDH, CXCL5, PRDX2, CAT, IGF2

Column: fimmu-15-1367432.nxml-Table_3-Abbreviation
Genes (7): IGF2, C5, SOD1, CXCL6, C3, CAT, CXCL16

Column: Table_5.xlsx-Sheet1-Unnamed_1
Genes (6): CXCL6, SOD1, IGF2, C5, C3, CAT
